Paper: PMC5549695 (part 1 of 3)
Source: Rummagene, which extracts columns of genes from supplementary tables. Genes are given as human symbols even where the study used another organism, and not in the table's order.

Column: pone.0181642.s006.xlsx-Sheet2-Selecting_common_gene_from_gene_interactants_of_different_neurological_disorders
Caption: genes among HIV infection, Alzheimer’s disease, Parkinson’s disease, multiple sclerosis, and age macular degeneration (**S3 Data**)  Neighbouring genes of neurological disorders.Common genes from gene interactants of different neurological disorders are represented.(XLSX)  Click here for additional data file
Genes (1938): AAK1, AARS1, ABCC3, ABCE1, ABI1, ABL1, ABL2, ABR, ACAN, ACAP1, ACE, ACTL6A, ACVR1, ACVR1B, ACVR2A, ACVRL1, ADA, ADAM11, ADAM9, ADCK1, ADCK2, ADCK5, ADCY1, ADCYAP1, ADRB2, AFF2, AGAP1, AGAP9, AGT, AGTR1, AHR, AICDA, AIMP1, AIRE, AKAP13, AKT1, AKT2, AKT3, ALCAM, ALDH18A1, ALK, ALPK1, ALPK2, ALPK3, ALS2, ANG, ANKK1, ANLN, ANPEP, ANXA5, AOC2, APAF1, APC, APEX1, APOE, AR, ARAF, ARAP1, ARCN1, ARFGAP2, ARHGAP1, ARHGAP20, ARHGAP21, ARHGAP23, ARHGAP24, ARHGAP25, ARHGEF1, ARHGEF11, ARHGEF12, ARHGEF18, ARHGEF25, ARHGEF40, ARHGEF6, ARNT, ARNT2, ARR3, ARRB1, ARRB2, ASAP1, ASCL1, ASCL3, ATF1, ATF2, ATF3, ATF4, ATF5, ATF6, ATF6B, ATF7, ATM, ATOH1, ATP7B, ATR, AURKA, AURKB, AURKC, AXL, AZGP1, B2M, BABAM2, BACH1, BAG2, BAG4, BANF1, BATF2, BATF3, BCAM, BCAN, BCAS1, BCL10, BCL2, BCL2L1, BCL2L11, BCL3, BCL6, BCR, BDKRB2, BHLHE22, BHLHE40, BIN1, BIRC2, BIRC3, BLK, BLNK, BLOC1S1, BMAL1, BMP2, BMP2K, BMPR1B, BMPR2, BMX, BNIP3L, BRAF, BRCA1, BRCA2, BRIX1, BRSK1, BRSK2, BTG1, BTK, BTN3A1, BTN3A3, BUB1, BUB1B, BUD23, C1QBP, C5, C5AR1, C6, C8B, CACHD1, CALR, CAMK1, CAMK1D, CAMK1G, CAMK2A, CAMK2B, CAMK2D, CAMK2G, CAMK4, CAMKK1, CAMKK2, CAMKV, CAMP, CANX, CAPNS1, CARD10, CARD11, CARD14, CARD8, CARM1, CASK, CASP10, CASP2, CASP3, CASP4, CASP5, CASP7, CASP8, CASP9, CAV1, CAV3, CBFB, CBL, CBX8, CCAR2, CCL11, CCL15, CCL16, CCL17, CCL19, CCL2, CCL20, CCL21, CCL22, CCL24, CCL26, CCL3, CCL4, CCL5, CCL7, CCND1, CCND2, CCNT1, CCR1, CCR5, CCR7, CCR8, CD14, CD160, CD163, CD163L1, CD180, CD19, CD1A, CD1C, CD1D, CD1E, CD2, CD200, CD207, CD22, CD24, CD247, CD27, CD274, CD28, CD2AP, CD33, CD34, CD36, CD37, CD3D, CD3E, CD3G, CD4, CD40LG, CD44, CD48, CD53, CD59, CD5L, CD63, CD68, CD69, CD7, CD70, CD72, CD74, CD79A, CD79B, CD83, CD84, CD8A, CD8B, CD9, CDA, CDC25A, CDC25B, CDC42BPA, CDC42BPB, CDC42BPG, CDC6, CDC7, CDK1, CDK10, CDK11A, CDK11B, CDK12, CDK13, CDK14, CDK15, CDK16, CDK17, CDK18, CDK19, CDK2, CDK20, CDK3, CDK4, CDK5, CDK6, CDK7, CDK8, CDK9, CDKL1, CDKL2, CDKL3, CDKL4, CDKL5, CDKN1A, CDKN1B, CDKN2A, CDKN2B, CDX2, CEACAM5, CEACAM8, CEBPA, CEBPB, CEBPD, CEBPG, CERK, CERT1, CFB, CFI, CFLAR, CFTR, CHEK1, CHEK2, CHKA, CHUK, CIB1, CIITA, CILK1, CISH, CIT, CITED1, CITED4, CKM, CLK1, CLK2, CLK3, CLK4, CLOCK, CNTF, CNTFR, CNTN2, COL6A3, COPS2, COQ10B, COQ8B, CORIN, COX10, COX11, COX15, COX17, COX4I1, COX5A, CPD, CR2, CRADD, CREB1, CREB3, CREB3L1, CREB3L2, CREB3L3, CREB3L4, CREB5, CREBBP, CREM, CRHR2, CRK, CRKL, CRLF1, CRLF2, CRP, CSE1L, CSF1, CSF1R, CSF2, CSF2RB, CSF3, CSF3R, CSK, CSNK1A1, CSNK1A1L, CSNK1D, CSNK1E, CSNK1G1, CSNK1G2, CSNK1G3, CSNK2A1, CSNK2A2, CSNK2B, CTF1, CTLA4, CTNNB1, CTSS, CXADR, CXCL1, CXCL10, CXCL11, CXCL12, CXCL13, CXCL2, CXCL3, CXCL5, CXCL6, CXCL8, CXCL9, CXCR3, CXCR4, CXCR5, CYBB, CYLD, CYP11A1, CYP17A1, CYP1A2, CYP1B1, CYP21A2, CYP26A1, CYP26B1, CYP26C1, CYP27A1, CYP2A13, CYP2B6, CYP2C18, CYP2C19, CYP2C9, CYP2D6, CYP2F1, CYP2J2, CYP2R1, CYP3A4, CYP3A43, CYP3A5, CYP3A7, CYP46A1, CYP4A11, CYP4A22, CYP4B1, CYP4F11, CYP4F12, CYP4F2, CYP4F22, CYP4F3, CYP4F8, CYP4V2, CYP4X1, CYP4Z1, CYP51A1, CYP8B1, CYTH4, DAB2, DAPK1, DAPK2, DAPK3, DAPP1, DAXX, DAZAP1, DBP, DCC, DCLK2, DCLK3, DCT, DDIT3, DDR1, DDR2, DDX18, DDX20, DEDD, DEK, DERA, DHX15, DIABLO, DIMT1, DKC1, DKK1, DKK3, DLG1, DLG2, DLG3, DLG4, DLGAP5, DLX2, DLX3, DMBT1, DMPK, DNAH11, DNAH17, DNAI1, DNM1, DNM1L, DNM2, DNMT3A, DNMT3L, DOCK11, DOCK9, DOHH, DOK2, DOK4, DPP4, DPYD, DSCAML1, DSTYK, DTX1, DUS2, DUS3L, DUSP1, DUSP10, DUSP12, DUSP14, DUSP16, DUSP18, DUSP19, DUSP2, DUSP21, DUSP26, DUSP28, DUSP3, DUSP4, DUSP5, DUSP6, DUSP7, DUSP8, DUSP9, DYNC1H1, DYNC1I2, DYRK1A, DYRK1B, DYRK2, DYRK3, DYRK4, E2F1, E2F2, E2F3, E2F6, EBF1, EBI3, ECE1, ECE2, ECEL1, EDA, EDA2R, EDAR, EDN1, EDN2, EEF2K, EFTUD2, EGF, EGFR, EGR1, EIF2AK1, EIF2AK2, EIF2AK3, EIF2AK4, EIF3E, EIF4EBP1, ELAC2, ELANE, ELF3, ELK1, ELK4, ELP2, ELP3, ENG, ENTPD1, EP300, EPAS1, EPB41L1, EPHA1, EPHA2, EPHA3, EPHA4, EPHB1, EPHB3, EPHB4, EPHB6, EPO, EPOR, EPRS1, EPS15, ERAP1, ERBB2, ERBB3, ERBB4, ERCC3, ERF, ERN1, ERN2, ESAM, ESR1, ESR2, ESRRB, ETF1, ETS1, ETS2, ETV3, ETV6, EVI2B, EWSR1, EXOSC10, EXT1, EXT2, EXTL1, EXTL3, EZR, F13A1, F2R, F2RL1, FADD, FAF1, FANCD2, FAS, FASLG, FBN1, FBXO5, FBXW7, FBXW8, FCER1G, FCER2, FCGR1A, FCGR2B, FCGRT, FDXR, FER, FES, FFAR4, FGD1, FGD4, FGF1, FGF18, FGF2, FGF3, FGF6, FGFR1, FGFR2, FGFR3, FGFR4, FGR, FHL2, FIGLA, FLI1, FLT1, FLT3, FLT3LG, FLT4, FN1, FOS, FOSB, FOSL1, FOSL2, FOXK2, FOXM1, FRK, FRMD5, FRS2, FRS3, FURIN, FYB1, FYN, GAB1, GAB2, GAK, GAR1, GAS6, GATA1, GATA2, GATA3, GBF1, GCM1, GCNT2, GDE1, GFAP, GFI1, GHR, GHRH, GIMAP4, GIMAP5, GIPC1, GIT1, GJA1, GMFB, GNAO1, GNAZ, GNRH1, GORASP2, GPI, GPR132, GRB14, GRB2, GRB7, GRIN1, GRK1, GRK2, GRK3, GRK4, GRK5, GRK6, GRK7, GSC, GSK3A, GSK3B, GTF2E2, GTF2F1, GTF2I, GTF3C1, GUCY2D, GUCY2F, HAND1, HAND2, HASPIN, HAVCR1, HAVCR2, HBB, HBS1L, HCAR2, HCK, HDAC1, HDAC11, HDAC2, HDAC3, HDAC6, HEMK2, HES1, HES4, HES5, HES6, HESX1, HEXA, HEXB, HEY1, HEY2, HEYL, HFE, HGF, HHIPL1, HIF1A, HIPK1, HIPK2, HIPK3, HIPK4, HLA-C, HLA-DMA, HLA-DMB, HLA-DOA, HLA-DOB, HLA-DPA1, HLA-DPB1, HLA-DQB2, HLA-DRB3, HLA-DRB4, HLA-DRB5, HLA-F, HLA-G, HLF, HLX, HMGB2, HNF1A, HNRNPF, HNRNPK, HNRNPU, HOMER1, HOMER2, HOXD8, HOXD9, HPN, HRAS, HSP90AB1, HSP90B1, HSPA4, HSPA5, HSPB1, HTATIP2, HTR1A, HUNK, HYOU1, ICAM1, ICAM2, ICAM3, ICOS, ICOSLG, ID2, IDO1, IER3, IFI35, IFNA10, IFNA13, IFNA14, IFNA16, IFNA17, IFNA2, IFNA21, IFNA4, IFNA5, IFNA6, IFNA7, IFNA8, IFNAR1, IFNAR2, IFNB1, IFNE, IFNG, IFNGR1, IFNGR2, IFNK, IFNLR1, IFNW1, IGF1, IGF1R, IGF2, IGF2R, IGSF6, IKBKB, IKBKE, IKBKG, IL10, IL10RA, IL10RB, IL11, IL11RA, IL12A, IL12RB1, IL12RB2, IL13, IL13RA1, IL13RA2, IL15, IL15RA, IL16, IL17A, IL17F, IL17RA, IL18, IL18BP, IL18R1, IL19, IL1A, IL1B, IL1R1, IL1R2, IL1RAP, IL1RAPL2, IL1RN, IL2, IL20, IL20RA, IL21, IL21R, IL22, IL22RA1, IL23A, IL23R, IL24, IL27, IL27RA, IL2RB, IL2RG, IL3, IL36R, IL3RA, IL4, IL4R, IL5, IL5RA, IL6, IL6R, IL6ST, IL7, IL9, IL9R, ILK, IMP4, INCENP, INPP5A, INPP5K, INS, INSR, INSRR, INTS11, IQGAP1, IQSEC2, IRAK1, IRAK2, IRAK3, IRAK4, IRF1, IRF2, IRF3, IRF4, IRF5, IRF6, IRF7, IRF9, IRS1, IRS2, IRS4, ISG15, ISL1, ISL2, ITGA2B, ITGA3, ITGA4, ITGA5, ITGA9, ITGAD, ITGAE, ITGAL, ITGAM, ITGAX, ITGB1, ITGB2, ITGB3, ITGB6, ITGB7, ITK, JAG1, JAK1, JAK2, JAK3, JAM2, JAM3, JAML, JDP2, JUN, JUNB, JUND, JUP, KALRN, KAT2A, KAT5, KDR, KDSR, KEL, KHDRBS1, KIF11, KIF12, KIF13A, KIF13B, KIF14, KIF16B, KIF18B, KIF19, KIF1C, KIF20A, KIF23, KIF24, KIF25, KIF26B, KIF2B, KIF3A, KIF3B, KIF3C, KIF4A, KIF4B, KIF5A, KIF5B, KIF5C, KIR2DL1, KIR2DL4, KIR2DS2, KIR2DS5, KIR3DL1, KIR3DL2, KIR3DS1, KIT, KITLG, KLC3, KLRC1, KLRC2, KLRC3, KLRD1, KPNA2, KPNB1, KRAS, KRR1, KSR1, KSR2, LAG3, LAMP3, LAMTOR3, LAPTM5, LARS2, LATS1, LATS2, LBP, LCK, LCP1, LCP2, LDLR, LDLRAP1, LEP, LEPR, LGALS3BP, LHX1, LIF, LIFR, LILRA1, LILRB1, LILRB2, LILRB4, LIMK1, LIMK2, LIPE, LMTK1, LMTK2, LMTK3, LNPEP, LOXL3, LOXL4, LRP1, LRPAP1, LRPPRC, LRRK1, LRRK2, LTA, LTA4H, LTB, LTBP4, LTBR, LTK, LY75, LY9, LYN, MADCAM1, MADD, MAFA, MAFB, MAFF, MAFG, MAFK, MAK, MAP2, MAP2K1, MAP2K2, MAP2K3, MAP2K4, MAP2K5, MAP2K6, MAP2K7, MAP3K1, MAP3K12, MAP3K13, MAP3K14, MAP3K19, MAP3K2, MAP3K3, MAP3K4, MAP3K7, MAP3K8, MAP3K9, MAP4K1, MAP4K2, MAP4K3, MAP4K4, MAP4K5, MAPDA, MAPK10, MAPK11, MAPK12, MAPK13, MAPK14, MAPK15, MAPK3, MAPK4, MAPK6, MAPK7, MAPK8, MAPK8IP2, MAPK9, MAPKAPK2, MAPKAPK3, MAPKAPK5, MAPT, MARCKS, MARCO, MARK1, MARK2, MARK3, MARK4, MAST1, MAST2, MAST3, MAST4, MASTL, MATK, MATN1, MAX, MAZ, MBL2, MBP, MCAM, MCF2, MCF2L, MCF2L2, MCL1, MCM7, MDGA1, MDGA2, MDK, MDM2, MEF2D, MELK, MEP1B, MET, METAP2, MFN1, MFN2, MIB1, MICA, MICB, MIF, MINK1, MITF, MKKS, MKNK1, MKNK2, MLH1, MLXIPL, MMAA, MME, MMP10, MMP2, MMP23B, MMP3, MMP9, MOAP1, MOG, MOS, MPL, MR1, MRI1, MRTO4, MS4A1, MSH2, MSN, MSR1, MSRA, MST1R, MT-CO1, MT-CO2, MT-CO3, MTOR, MTREX, MTRR, MTX2, MUSK, MXD1, MXI1, MYB, MYBL2, MYCBP, MYCBP2, MYCL, MYCN, MYD88, MYLK, MYLK2, MYLK3, MYLK4, MYO10, MYO3A, MYO3B, MYO6, MYOC, MYOD1, NANOG, NCK1, NCOA1, NCOR2, NCR1, NCR2, NDUFA13, NECTIN2, NEDD9, NEFH, NEFM, NEK1, NEK10, NEK11, NEK2, NEK3, NEK4, NEK5, NEK6, NEK7, NEK8, NEK9, NEUROD2, NEUROD6, NEUROG1, NEXN, NF2, NFATC1, NFATC2, NFE2, NFE2L1, NFE2L2, NFE2L3, NFIA, NFIL3, NFKB1, NFKB2, NFKBIA, NFKBIB, NFKBIE, NFX1, NFYB, NFYC, NGF, NGFR, NHERF2, NIP7, NKG7, NKIRAS2, NKX2-1, NKX2-2, NKX2-5, NLK, NLRP1, NLRP12, NMD3, NME2, NMI, NOD1, NOD2, NODAL, NOP56, NOS2, NOTCH1, NOTCH2, NOTCH4, NPAS1, NPAS2, NPAS4, NPHP1, NPHP3, NPR1, NR0B2, NR2F1, NR3C1, NR4A1, NR5A1, NRAS, NRCAM, NRG1, NRK, NRL, NSMAF, NSUN2, NT5E, NTAN1, NTN1, NTRK1, NTRK2, NTRK3, NUAK1, NUAK2, NUCLEOLIN, OAS1, OAS3, OBSCN, OGT, OLIG1, OLR1, OPCML, OSBP, OSBP2, OSBPL3, OSBPL6, OSM, OSMR, OXSR1, P4HB, PAK1, PAK2, PAK3, PAK4, PAK5, PAK6, PARP1, PARP10, PARS2, PASK, PATZ1, PAX3, PAX6, PAX8, PBK, PCGF2, PCNA, PDC, PDCD1, PDCD1LG2, PDGFA, PDGFB, PDGFRA, PDGFRB, PDIA3, PDIK1L, PDPK1, PDX1, PDZK1, PEA15, PECAM1, PFDN5, PFKM, PGF, PGK1, PGM2, PGM2L1, PHEX, PHF12, PHKG1, PHKG2, PHLDA1, PHLDA3, PI4KA, PIAS1, PIAS2, PIAS3, PIAS4, PIK3CA, PIK3CG, PIK3R1, PIK3R2, PIK3R3, PIK3R4, PIM1, PIM2, PIM3, PINK1, PIP4K2B, PITX2, PKMYT1, PKN1, PKN2, PKN3, PLAT, PLAU, PLAUR, PLCB1, PLCB2, PLCB4, PLCD1, PLCD3, PLCG1, PLCG2, PLD1, PLEKHA4, PLEKHG3, PLEKHG6, PLEKHG7, PLK1, PLK2, PLK3, PLK4, PLK5, PLS3, PMCH, PMEL, PML, PNCK, PNP, POLG, POLR1C, POLR2A, POMC, POR, POU2AF1, POU3F2, PPARA, PPARG, PPBP, PPP2CA, PRDM1, PRF1, PRIM1, PRKAA1, PRKAA2, PRKACA, PRKACB, PRKACG, PRKCA, PRKCB, PRKCD, PRKCE, PRKCG, PRKCH, PRKCI, PRKCQ, PRKCZ, PRKD1, PRKD2, PRKD3, PRKDC, PRKG1, PRKG2, PRKX, PRL, PRLR, PROX1, PRP4K, PRSS12, PSD2, PSKH1, PSKH2, PSMB8, PSMB9, PSMC3, PSMD2, PTEN, PTF1A, PTGDR2, PTGER2, PTGER3, PTGFR, PTGFRN, PTGIR, PTGS2, PTH, PTK2, PTK2B, PTK6, PTK7, PTN, PTP4A1, PTP4A2, PTP4A3, PTPN1, PTPN11, PTPN12, PTPN13, PTPN14, PTPN18, PTPN2, PTPN20, PTPN21, PTPN22, PTPN23, PTPN3, PTPN4, PTPN5, PTPN6, PTPN7, PTPN9, PTPRA, PTPRB, PTPRC, PTPRD, PTPRE, PTPRF, PTPRG, PTPRH, PTPRJ, PTPRM, PTPRN, PTPRN2, PTPRO, PTPRQ, PTPRR, PTPRS, PTPRT, PTPRU, PTPRZ1, PTTG1, PUS7, PXN, RABGAP1, RABL3, RAC1, RAET1E, RAET1G, RAET1L, RAF1, RAG1, RAG2, RALBP1, RALGDS, RAP1B, RASA1, RASA2, RASA3, RASAL2, RASAL3, RASL11B, RB1, RBL1, RBL2, RBM45, RBPJ, RDX, REL, RELA, RELB, RELN, RET, RFC3, RFX1, RGL3, RGS12, RGS14, RGS16, RGS19, RGS2, RGS7, RGS9, RHOT2, RIMBP2, RIOK1, RIOK2, RIOK3, RIOX2, RIPK1, RIPK2, RIPK3, RIPK4, RNASE2, RNASE6, RNF11, RNF123, RNF128, RNF144B, RNF41, RNGTT, ROBO1, ROBO2, ROCK1, ROCK2, ROR1, ROR2, ROS1, RPA2, RPE65, RPS6KA1, RPS6KA2, RPS6KA3, RPS6KA4, RPS6KA5, RPS6KA6, RPS6KB1, RPS6KB2, RPS6KC1, RPS6KL1, RSKR, RTEL1, RUNX1, RUNX1T1, RUNX2, RUNX3, RUVBL1, RUVBL2, RYK, S100A10, S100A7, S100A8, S100A9, SAG, SATB2, SBK1, SBK2, SCARA5, SCO1, SCRT1, SCYL2, SDCBP, SDHB, SELE, SELL, SELP, SEMA3C, SERPINE1, SF3B3, SGK1, SGK2, SGK3, SH2B2, SH2B3, SH3BP2, SH3GLB1, SH3KBP1, SHC1, SHC2, SHC3, SHC4, SIK1, SIK2, SIK3, SIM2, SIRPA, SIRT2, SIVA1, SIX1, SKI, SKP1, SKP2, SLA2, SLAMF1, SLAMF8, SLC11A1, SLC13A1, SLC13A2, SLC13A3, SLC13A4, SLC15A1, SLC15A3, SLC15A4, SLC1A3, SLC25A22, SLC26A1, SLC26A11, SLC26A2, SLC26A4, SLC26A5, SLC26A6, SLC26A7, SLC26A8, SLC26A9, SLC28A1, SLC28A2, SLC28A3, SLC29A1, SLC30A1, SLC30A10, SLC30A2, SLC30A3, SLC30A4, SLC30A5, SLC30A8, SLC3A2, SLC4A1, SLC4A2, SLC4A3, SLC4A4, SLC4A9, SLC5A5, SLC7A2, SLC9A1, SLC9A2, SLC9A3, SLK, SMAD1, SMAD2, SMAD3, SMAD4, SMAD5, SMAD6, SMAD7, SMAD9, SMAP2, SMARCA2, SMARCB1, SMG1, SMPD2, SMURF2, SNAPC5, SNIP1, SNRK, SNRPN, SNTA1, SOCS1, SOCS2, SOCS3, SOCS6, SORBS1, SORL1, SOS1, SOS2, SOX10, SOX8, SP1, SP100, SP110, SP3, SPEG, SPI1, SPN, SPP1, SPRY1, SPRY2, SPRY4, SPTA1, SPTAN1, SQSTM1, SRC, SRD5A2, SREBF1, SREBF2, SRF, SRMS, SRP54, SRPK1, SRPK2, SRPK3, SSC4D, SSH1, SSH2, SSR2, SST, STAB2, STAP1, STAP2, STARD9, STAT1, STAT2, STAT4, STAT5A, STAT5B, STAT6, STIP1, STK10, STK11, STK16, STK17A, STK17B, STK24, STK25, STK26, STK3, STK31, STK32A, STK32B, STK32C, STK33, STK35, STK36, STK38, STK38L, STK4, STK40, SUMO1, SUPT3H, SYK, SYT1, TADA2A, TAF10, TAF12, TAF1B, TAF9, TANK, TAOK1, TAOK2, TAOK3, TAP1, TAP2, TAPBP, TBC1D15, TBC1D2, TBK1, TBP, TBX15, TBX18, TBX19, TBX2, TBX21, TBX3, TBX5, TBX6, TBXAS1, TBXT, TCF12, TCF3, TCF4, TCFL5, TCL1A, TDP2, TEC, TEF, TEK, TEP1, TERT, TESK1, TESK2, TF, TFAP4, TFDP1, TFEB, TFEC, TFRC, TGFA, TGFB1, TGFB2, TGFB3, TGFBR1, THBD, THBS1, THBS2, THPO, THY1, TIAM1, TIE1, TIMM17A, TIMM17B, TIMM22, TIMP1, TK1, TLE1, TLE4, TLK1, TLK2, TLR1, TLR2, TLR3, TLR4, TLR5, TLR6, TLR7, TLX1, TMPRSS13, TMPRSS15, TMPRSS2, TMPRSS3, TMPRSS4, TMPRSS5, TNC, TNF, TNFRSF10B, TNFRSF10C, TNFRSF11A, TNFRSF11B, TNFRSF13B, TNFRSF13C, TNFRSF14, TNFRSF17, TNFRSF18, TNFRSF19, TNFRSF1B, TNFRSF21, TNFRSF25, TNFRSF4, TNFRSF8, TNFRSF9, TNFSF10, TNFSF11, TNFSF12-TNFSF13, TNFSF13B, TNFSF15, TNFSF18, TNFSF4, TNFSF8, TNFSF9, TNIK, TNIP1, TNK1, TNK2, TNN, TNNI3K, TNR, TNS2, TNXB, TOB1, TOP1, TOP2A, TOP2B, TP53, TP53RK, TP73, TPI1, TPR, TRA, TRADD, TRAF1, TRAF2, TRAF3, TRAF3IP2, TRAF4, TRAF5, TRAF6, TRAP1, TRAPPC4, TRIM11, TRIM28, TRIO, TRMT61A, TRPM6, TRPM7, TRRAP, TSC2, TSFM, TSHR, TSLP, TSSK2, TSSK3, TSSK4, TSSK6, TTBK1, TTBK2, TTK, TTN, TUBA1A, TUBA1B, TUBA3C, TUBA4A, TUBA8, TUBG1, TUBGCP2, TXK, TYK2, TYR, TYRO3, TYROBP, UBE2V1, UBR5, UBTF, UHMK1, ULBP1, ULBP2, ULBP3, ULK1, ULK2, ULK3, ULK4, UPK2, UQCRFS1, USP18, VAV1, VAV2, VAV3, VCAN, VDR, VEGFA, VEGFD, VIL1, VIP, VPS11, VRK1, VRK2, VRK3, VTCN1, VWF, WAS, WDR4, WEE1, WEE2, WNK1, WNK2, WNK3, WNK4, WNT2B, WNT3A, WT1, XBP1, XIAP, XPNPEP1, XPO1, XRCC5, XRCC6, XYLT2, YBX1, YBX3, YES1, YY1, ZAP70, ZBTB17, ZFP36, ZNF281, ZNF467, ZNF749

Column: pone.0181642.s006.xlsx-Sheet2-Unnamed_1
Genes (1378): A2M, A2ML1, AAK1, ABCA1, ABL1, ACAN, ACHE, ACTC1, ACVR1, ACVR1B, ACVR1C, ACVR2A, ACVR2B, ACVRL1, ADAM10, ADAM11, ADAM12, ADAM2, ADAM23, ADAM28, ADAM33, ADAM9, ADAMDEC1, ADAMTS1, ADAMTS12, ADAMTS13, ADAMTS14, ADAMTS15, ADAMTS16, ADAMTS17, ADAMTS19, ADAMTS2, ADAMTS20, ADAMTS3, ADAMTS4, ADAMTS5, ADAMTS6, ADAMTS7, ADAMTS8, ADAMTSL1, ADAMTSL2, ADAMTSL3, ADAMTSL5, ADAP2, ADCYAP1, ADGRB1, ADGRB2, ADK, ADM, ADRB2, AFG1L, AGRN, AGRP, AGT, AGXT, AIMP1, AKAP13, AKT1, AKT3, ALB, ALK, ALPK3, ALS2, AMHR2, ANAPC5, ANG, ANGPT1, ANGPT2, ANGPT4, ANGPTL1, ANGPTL2, ANGPTL3, ANGPTL4, ANGPTL6, ANGPTL7, ANKK1, APC, APCS, APEX1, APOA1, APOA2, APOA4, APOA5, APOB, APOC1, APOC2, APOC3, APOC4, APOD, APOE, APOL1, APP, AR, ARAP1, ARAP2, ARAP3, AREG, ARHGEF6, ARL4D, ARNT, ARNT2, ASH2L, ATF1, ATF3, ATF4, ATF6, ATF7, ATP2A2, ATRN, ATXN1, ATXN7, AURKB, AXIN1, AXL, AZU1, BABAM2, BACH2, BAK1, BARD1, BATF3, BAX, BCAN, BCL10, BCL2, BCL2L1, BDNF, BMP1, BMP10, BMP2, BMP2K, BMP4, BMP5, BMP6, BMP7, BMPR1A, BMPR1B, BMPR2, BNIP3, BOK, BPI, BPIFA1, BPIFA2, BPIFA3, BPIFB1, BPIFB2, BPIFB3, BPIFB4, BPIFB6, BPIFC, BRAF, BRCA1, BRCA2, BRSK2, BSG, BTBD2, BTC, BUB1, BUB1B, C1QA, C1QB, C1R, C1RL, C1S, C3AR1, C4A, C4B, C4BPA, C4BPB, C5, C6, CA9, CACNA1D, CADPS, CADPS2, CALCA, CALR, CALU, CAMK1D, CAMK1G, CAMK2D, CAMKK1, CARD8, CASP10, CASP3, CASP8, CAV1, CAV2, CCK, CCL11, CCL16, CCL17, CCL18, CCL2, CCL20, CCL21, CCL3, CCL4, CCL5, CCL7, CCL8, CCN1, CCN2, CCN4, CCN5, CCN6, CCND1, CD14, CD163L1, CD19, CD28, CD2AP, CD34, CD3E, CD4, CD40, CD40LG, CD44, CD46, CD5, CD6, CD69, CD80, CDC42, CDC42BPA, CDC42BPB, CDC42BPG, CDC42EP4, CDC7, CDH1, CDH5, CDK1, CDK11A, CDK11B, CDK12, CDK13, CDK14, CDK17, CDK18, CDK2, CDK20, CDK3, CDK4, CDK5, CDK6, CDK8, CDKL1, CDKL2, CEACAM1, CEBPB, CEL, CELA2B, CELA3A, CELA3B, CELSR1, CFD, CFLAR, CFP, CGA, CHEK2, CHGB, CHN1, CHUK, CIT, CLEC14A, CLEC18B, CLEC3B, CLK3, CLPP, CLPX, CNMD, CNOT6, CNTF, COL11A1, COL11A2, COL12A1, COL13A1, COL14A1, COL15A1, COL16A1, COL18A1, COL19A1, COL1A1, COL1A2, COL23A1, COL24A1, COL26A1, COL27A1, COL2A1, COL3A1, COL4A1, COL4A2, COL4A3, COL4A4, COL4A5, COL4A6, COL5A1, COL5A2, COL5A3, COL6A1, COL6A2, COL6A3, COL7A1, COL8A2, COL9A1, COL9A2, COL9A3, COLEC10, COLQ, COMP, COQ8B, CORIN, COX11, CPM, CPN1, CPQ, CR1, CR2, CREB1, CREB3, CREB3L1, CREB3L4, CREB5, CREBBP, CREM, CRH, CRIM1, CRIPTO, CRKL, CRP, CSF1, CSF1R, CSF2, CSF3, CSH2, CSK, CSNK1A1, CSNK1A1L, CSNK1E, CSNK1G3, CSNK2A2, CSTF2, CTDP1, CTDSP1, CTDSPL, CTF1, CTHRC1, CTNNB1, CTPS1, CTPS2, CTRB1, CTRL, CTSS, CUBN, CUL5, CXCL1, CXCL10, CXCL12, CXCL2, CXCL3, CXCL5, CXCL6, CXCL8, CXCR4, CYP21A2, DAB2, DAGLA, DAGLB, DAPK2, DAPP1, DAXX, DBNL, DCAF12, DDAH2, DDR2, DDX17, DDX20, DDX23, DDX24, DDX43, DDX5, DFFA, DGCR2, DGCR6, DGKD, DGKH, DGKK, DHX8, DIABLO, DIS3, DLL1, DLL3, DLL4, DMC1, DMP1, DSCAML1, DSTYK, DTX2, DTX4, DXO, DYRK2, DYRK4, EBI3, ECE1, ECM1, EDA2R, EDIL3, EDN1, EDN3, EEF2, EFEMP1, EFEMP2, EFNA1, EFNB1, EFNB2, EFTUD2, EGF, EGFL8, EGFR, EGR1, EHMT2, EIF2AK3, EIF2AK4, EIF2S3, EIF4E, EIF5B, ELANE, ELAVL1, ELN, ELOC, ELP1, ELP2, EMID1, EMILIN1, EMILIN2, ENG, ENPEP, ENPP1, EPB41, EPHA2, EPHA5, EPHA8, EPHB2, EPHB4, EPO, EPYC, ERAL1, ERBB2, ERBB3, ERCC2, ERCC3, ERCC6, EREG, ERH, ERN2, ESM1, ESR1, ESR2, ETS1, ETS2, EXOSC10, EXOSC2, EXOSC3, EXOSC4, EXOSC5, EXOSC6, EXOSC7, EXOSC8, EXOSC9, F10, F11, F12, F13B, F2, F2R, F7, F8, F9, FABP2, FABP6, FADD, FANCL, FAS, FASLG, FBLL1, FBLN1, FBLN2, FBLN5, FBN1, FBN2, FBXL12, FBXW7, FCN2, FES, FGB, FGF1, FGF10, FGF13, FGF14, FGF18, FGF2, FGF3, FGF4, FGF5, FGF7, FGF8, FGF9, FGFR1, FGFR2, FGFR3, FGFR4, FGL2, FKBP1A, FLT1, FLT3, FLT3LG, FLT4, FN1, FNBP1, FNBP1L, FOS, FOSB, FOSL1, FRS2, FSHB, FSTL1, FURIN, FYN, G3BP2, GAK, GAS7, GC, GDF10, GDF11, GDF15, GDF2, GDF3, GDF5, GDF6, GDF9, GFER, GFM1, GFRA1, GH1, GHRH, GHRL, GNA13, GNB2, GNB3, GNPTAB, GNRH1, GPC1, GPHA2, GPI, GPN2, GPN3, GRAPL, GRB2, GRK1, GRK3, GRK7, GRN, GSK3A, GSK3B, GTF2B, GTF2E1, GTF2E2, GTF2F1, GTF2F2, GTF2H1, GTF2H2, GTF2H3, GTF2H4, GTPBP1, GTPBP2, GTPBP4, GZMA, GZMK, HABP2, HAND1, HAND2, HAPLN1, HAPLN2, HAPLN3, HBEGF, HDGF, HDLBP, HES1, HEY1, HGF, HGFAC, HHIP, HIF1A, HIF1AN, HIPK1, HIPK2, HK2, HLF, HMCN1, HMOX1, HNF1B, HNF4A, HNRNPH3, HNRNPLL, HP, HPN, HPR, HRG, HSP90B1, HSPA5, HSPG2, HTRA3, HTRA4, HTT, HUNK, ICAM1, ICAM2, ID3, IFNB1, IFNG, IGF1, IGF1R, IGF2, IGF2R, IGFALS, IGFBP1, IGFBP2, IGFBP3, IGFBP4, IGFBP5, IGFBP6, IGFBPL1, IHH, IKBKB, IL10, IL11, IL12B, IL13, IL15, IL16, IL17A, IL17F, IL18, IL18BP, IL1A, IL1B, IL1R1, IL1R2, IL1RAP, IL1RAPL2, IL2, IL24, IL26, IL2RA, IL2RG, IL32, IL33R, IL36R, IL4, IL5, IL6, IL6R, IL7, ILK, IMMP2L, IMPG2, INHA, INHBA, INHBB, INHBC, INHBE, INS, INSR, INTS1, INTS10, INTS11, INTS12, INTS2, INTS3, INTS4, INTS5, INTS6, INTS7, INTS8, INTS9, IRAK1, IRS1, IRS2, ITGA1, ITGA2B, ITGA5, ITGA9, ITGAM, ITGAV, ITGB1, ITGB2, ITGB3, ITK, ITLN1, JAG1, JAG2, JAK2, JAK3, JUN, JUNB, JUND, KATNB1, KAZALD1, KCNN4, KCNT1, KCNU1, KDR, KHDRBS1, KIT, KITLG, KL, KLHL1, KLHL35, KLK10, KLK11, KLK12, KLK13, KLK14, KLK15, KLK3, KLK4, KLK5, KLK6, KLK7, KLK9, KLKB1, KSR1, LAMA1, LAMA2, LAMA3, LAMA4, LAMA5, LAMB1, LAMB2, LAMB3, LAMB4, LAMC1, LAMC2, LAMC3, LBP, LCAT, LCK, LDLR, LEFTY1, LEFTY2, LFNG, LHB, LIF, LIMK2, LIPE, LIPF, LIPG, LMTK2, LMTK3, LOX, LPA, LPL, LRP1, LRPAP1, LRRK2, LSM1, LSM2, LTA, LTBP2, LTBP4, LTK, LUM, LYVE1, M6PR, MAF, MAFB, MAFF, MAFG, MAK, MAML1, MAML3, MAP2K1, MAP2K3, MAP2K4, MAP2K6, MAP3K20, MAP4K3, MAPK1, MAPK12, MAPK3, MAPKAPK3, MAPKAPK5, MASP1, MASP2, MASTL, MATK, MBTPS1, MBTPS2, MCL1, MDK, MECP2, MED20, MED21, MED7, MELK, MEN1, MEP1B, MERTK, MET, METAP1, METAP1D, MFAP4, MFNG, MGLL, MGP, MIF, MKNK1, MMP1, MMP10, MMP11, MMP12, MMP13, MMP14, MMP16, MMP17, MMP19, MMP2, MMP23B, MMP26, MMP28, MMP3, MMP7, MMP8, MMP9, MMRN2, MOS, MPDZ, MRPL13, MRPS11, MRPS12, MRPS7, MSH2, MSR1, MST1, MT-CYB, MTG1, MTG2, MTOR, MTREX, MUC2, MUC5AC, MUSK, MVD, MYB, MYC, MYD88, MYLK4, MYO18A, MYO1E, MYO1F, MYO3A, NAT8, NCAN, NCK1, NCK2, NCOA2, NCOR1, NCOR2, NCSTN, NDP, NEIL1, NEK1, NEK6, NEK8, NELFA, NELFB, NELFCD, NES, NFATC1, NFATC2, NFATC3, NFATC4, NFE2L3, NFKBIA, NFX1, NFYA, NFYC, NGF, NGFR, NID1, NID2, NKX2-5, NOD1, NODAL, NONO, NOS2, NOS3, NOTCH1, NOTCH2, NOTCH3, NPPA, NPPC, NPTX1, NPTX2, NPY, NR1H4, NR5A2, NRG1, NRP1, NRP2, NRTN, NSMF, NTN1, NTN3, NTN4, NTRK1, NTRK2, NTRK3, NUAK2, NUBPL, NUCLEOLIN, NUDT6, NUMB, NUMBL, NXF1, OBSCN, OCLN, OGN, OSGEP, OSM, OXSM, OXSR1, PAICS, PAIP2, PAK1, PAK4, PAK6, PAPLN, PAPOLA, PAPPA, PARD6A, PARD6B, PASK, PBK, PCBP2, PCF11, PCNA, PCSK5, PCSK7, PDGFA, PDGFB, PDGFC, PDGFD, PDGFRA, PDGFRB, PDPK1, PECAM1, PEX13, PF4, PGF, PGK1, PHKG1, PHKG2, PHOX2A, PI3, PIAS1, PIAS2, PIK3CG, PKD1, PKDCC, PKN3, PLA1A, PLA2G7, PLAT, PLAU, PLEK, PLEKHA8, PLEKHB1, PLG, PLK4, PLPP3, PLTP, PMCH, PML, PNCK, PNLIP, PNLIPRP1, PNLIPRP2, PNLIPRP3, POFUT1, POLE, POLR1A, POLR1B, POLR1C, POLR1D, POLR2A, POLR2C, POLR2D, POLR2E, POLR2F, POLR2G, POLR2H, POLR2I, POLR2J, POLR2J2, POLR2J3, POLR2K, POLR2L, POLR3A, POLR3B, POLR3C, POLR3D, POLR3F, POLR3G, POLR3H, POLR3K, POMC, POMK, POSTN, POU2F1, PPP6C, PPY, PRAG1, PRKCA, PRKCE, PRKCI, PRKD1, PRKD2, PRKD3, PRKG1, PRKG2, PRKX, PRL, PRLHR, PRLR, PRMT5, PROC, PROK1, PROK2, PROM1, PROX1, PROZ, PRP4K, PRPF4, PRPF8, PRSS1, PRSS2, PRSS3, PRSS36, PRSS8, PSEN1, PSEN2, PSKH2, PSMA4, PSMA7, PSMB5, PSMB8, PTGS1, PTGS2, PTH, PTHLH, PTK2, PTK2B, PTN, PTPN13, PTPN6, PTRH1, PTTG1, PTX3, PUF60, PZP, RAB13, RAB25, RAB33B, RAB34, RAB38, RAB3B, RAB6B, RAC1, RAD51, RAD51D, RAF1, RAN, RAP2A, RASD2, RASL12, RBBP5, RBM28, RBM5, RBM8A, RBPJ, RBPJL, RCOR1, RELN, REN, RET, RFNG, RGS19, RHEBL1, RHOA, RHOD, RHOG, RHOH, RHOJ, RIPK1, RIPK4, RNF130, RNF14, RNF146, RNF5, RNPS1, ROBO1, ROCK1, ROCK2, ROS1, RPA2, RPAP1, RPIA, RPL23, RPS16, RPS23, RPS5, RPS6KB2, RPS6KC1, RTP1, RUNX2, RYK, S1PR1, SART3, SBDS, SBK2, SCAP, SCARA3, SCARA5, SCGB1A1, SCUBE1, SCUBE3, SELE, SELL, SEMA3A, SEMA3F, SEMA4A, SERPINE1, SERPING1, SETD1A, SF3A1, SF3B4, SFPQ, SFTPC, SH3KBP1, SH3YL1, SHB, SHBG, SHC1, SHH, SIK1, SIM1, SIN3A, SKAP2, SKIC8, SLC10A1, SLC10A2, SLC16A1, SLC16A2, SLC16A3, SLC16A4, SLC16A5, SLC16A6, SLC16A7, SLC29A1, SLC2A1, SLC2A2, SLCO1A2, SLCO2A1, SLURP1, SMAD1, SMAD2, SMAD3, SMAD4, SMAD5, SMAD6, SMAD7, SMAD9, SMARCC2, SMOC2, SMURF1, SMURF2, SNRPN, SNTG1, SNU13, SOCS2, SOCS6, SOD1, SORBS1, SORBS2, SORBS3, SP1, SP3, SPARC, SPARCL1, SPINK5, SPOCK1, SPON1, SPP1, SQSTM1, SRC, SRGN, SRP54, SRSF10, SST, SSU72, ST14, STAB2, STAM, STAM2, STAT1, STAT3, STAT5A, STAT5B, STC1, STK17B, STK24, STK3, STK33, STK35, STK40, STMN2, STRAP, STUB1, STX8, STYXL1, SUCLG1, SUMO1, SUPT5H, SYT1, TAC1, TAC3, TAF13, TAF5, TAF6, TAOK1, TAP1, TARDBP, TBK1, TBP, TBPL1, TBPL2, TBX1, TCEA1, TCEA2, TCEA3, TEF, TEK, TENM1, TF, TFAP2A, TFAP2B, TFAP2C, TGFA, TGFB1, TGFB2, TGFB3, TGFBR2, TGFBR3, TGFBRAP1, THBS1, THBS2, THBS3, THBS4, THPO, THY1, TIE1, TIMP1, TIMP2, TIMP3, TIMP4, TJP1, TLK2, TLR2, TLR4, TMEM8B, TMPRSS11D, TMPRSS13, TMPRSS2, TMPRSS3, TMPRSS4, TMPRSS5, TMPRSS6, TMPRSS9, TNC, TNF, TNFRSF10B, TNFRSF10D, TNFRSF11A, TNFRSF11B, TNFRSF14, TNFRSF19, TNFRSF4, TNFSF10, TNFSF11, TNFSF13B, TNFSF15, TNIK, TNK1, TNN, TNNT1, TNR, TNS2, TP53, TP53RK, TPSAB1, TPSB2, TRADD, TRIP10, TRPM6, TSC2, TSHB, TSSK4, TTBK2, TTPAL, TTR, TYMP, TYMS, TYR, TYRP1, U2AF1, U2AF1L4, U2AF2, UBA52, UBD, UBE2E3, UBE2Z, UBXN1, UHMK1, ULK4, USH2A, VAMP8, VASP, VAV1, VAV2, VAV3, VCAM1, VCAN, VEGFB, VEGFC, VEGFD, VHL, VIP, VRK1, VSIG4, VTN, VWF, WDR13, WDR33, WEE2, WFDC1, WFIKKN1, WNK1, WNK2, WNT1, WNT10B, WNT4, WRNIP1, WT1, WWOX, XBP1, XIAP, XRCC2, XRCC3, XRN1, XRN2, YARS1, YES1, ZAP70, ZFYVE9, ZNF24, ZNF263, ZNF274, ZNF396

Column: pone.0181642.s006.xlsx-Sheet2-Unnamed_2
Genes (536): AAK1, ABL1, ACAN, ACVR1, ACVR1B, ACVR2A, ACVRL1, ADAM11, ADAM9, ADCYAP1, ADRB2, AGT, AIMP1, AKAP13, AKT1, AKT3, ALK, ALPK3, ALS2, ANG, ANKK1, APC, APEX1, APOE, AR, ARAP1, ARHGEF1, ARNT, ARNT2, ATF1, ATF3, ATF4, ATF6, ATF7, AURKB, AXL, BABAM2, BATF3, BCAN, BCL10, BCL2, BCL2L1, BMP2, BMP2K, BMPR1B, BMPR2, BRAF, BRCA1, BRCA2, BRSK2, BUB1, BUB1B, C5, C6, CAMK1D, CAMK1G, CAMK2D, CAMKK1, CARD8, CASP10, CASP3, CASP8, CAV1, CCL11, CCL16, CCL17, CCL2, CCL20, CCL21, CCL3, CCL4, CCL5, CCL7, CCND1, CD14, CD163L1, CD19, CD28, CD2AP, CD34, CD3E, CD4, CD40LG, CD44, CD69, CDC42BPA, CDC42BPB, CDC42BPG, CDC7, CDK1, CDK11A, CDK11B, CDK12, CDK13, CDK14, CDK17, CDK18, CDK2, CDK20, CDK3, CDK4, CDK5, CDK6, CDK8, CDKL1, CDKL2, CEBPB, CFLAR, CHEK2, CHUK, CIT, CLK3, CNTF, COL6A3, COQ8B, CORIN, COX11, CR2, CREB1, CREB3, CREB3L1, CREB3L4, CREB5, CREBBP, CREM, CRKL, CRP, CSF1, CSF1R, CSF2, CSF3, CSK, CSNK1A1, CSNK1E, CSNK1G3, CSNK2A2, CTF1, CTNNB1, CTSS, CXCL1, CXCL10, CXCL12, CXCL2, CXCL3, CXCL5, CXCL6, CXCL8, CXCR4, CYP21A2, DAB2, DAPK2, DAPP1, DAXX, DDR2, DDX20, DIABLO, DSCAML1, DSTYK, DYRK2, DYRK4, EBI3, ECE1, EDA2R, EDN1, EFTUD2, EGF, EGFR, EGR1, EIF2AK3, EIF2AK4, ELANE, ELP2, ENG, EPHA2, EPHB4, EPO, ERBB2, ERBB3, ERCC3, ERN2, ESR1, ESR2, ETS1, ETS2, EXOSC10, F2R, FADD, FAS, FASLG, FBN1, FBXW7, FES, FGF1, FGF18, FGF2, FGF3, FGFR1, FGFR2, FGFR3, FGFR4, FLT1, FLT3, FLT3LG, FLT4, FN1, FOS, FOSB, FOSL1, FRS2, FURIN, FYN, GAK, GHRH, GPI, GRB2, GRK1, GRK3, GRK7, GSK3A, GSK3B, GTF2E2, GTF2F1, HAND1, HAND2, HES1, HEY1, HGF, HIF1A, HIPK1, HIPK2, HLF, HPN, HSP90B1, HSPA5, HUNK, ICAM1, ICAM2, IFNB1, IFNG, IGF1, IGF1R, IGF2, IGF2R, IKBKB, IL10, IL11, IL13, IL15, IL16, IL17A, IL17F, IL18, IL18BP, IL1A, IL1B, IL1R1, IL1R2, IL1RAP, IL1RAPL2, IL2, IL24, IL2RG, IL36R, IL4, IL5, IL6, IL6R, IL7, ILK, INS, INSR, INTS11, IRAK1, IRS1, IRS2, ITGA2B, ITGA5, ITGA9, ITGAM, ITGB1, ITGB2, ITGB3, ITK, JAG1, JAK2, JAK3, JUN, JUNB, JUND, KDR, KHDRBS1, KIT, KSR1, LBP, LCK, LDLR, LEP, LIF, LIMK2, LIPE, LMTK2, LMTK3, LRP1, LRPAP1, LRRK2, LTA, LTBP4, LTK, MAFB, MAFF, MAFG, MAK, MAP2K1, MAP2K3, MAP2K4, MAP2K6, MAP4K3, MAPK12, MAPK3, MAPKAPK3, MAPKAPK5, MATK, MDK, MELK, MET, MIF, MKNK1, MMP10, MMP2, MMP23B, MMP3, MMP9, MOS, MSH2, MSR1, MTOR, MTREX, MUSK, MYB, MYD88, MYLK4, MYO3A, NCOR2, NEK1, NEK6, NEK8, NFATC1, NFATC2, NFE2L3, NFKBIA, NFX1, NFYC, NGF, NGFR, NKX2-5, NOD1, NODAL, NOTCH1, NOTCH2, NRG1, NTN1, NTRK1, NTRK2, NTRK3, NUAK2, OBSCN, OSM, OXSR1, PAK1, PAK4, PAK6, PASK, PBK, PCNA, PDGFA, PDGFB, PDGFRA, PDGFRB, PDPK1, PECAM1, PGF, PGK1, PHKG1, PHKG2, PIAS1, PIAS2, PIK3CG, PKN3, PLAT, PLAU, PLK4, PMCH, PML, PNCK, POLR2A, POMC, PRKCA, PRKCE, PRKCI, PRKD1, PRKD2, PRKD3, PRKG1, PRKG2, PRKX, PRL, PROX1, PRP4K, PSMB8, PTGS2, PTH, PTK2, PTK2B, PTN, PTPN13, PTPN6, PTTG1, RAC1, RAF1, RBPJ, RELN, RET, RGS19, RIPK1, RIPK4, ROBO1, ROCK1, ROCK2, ROS1, RPA2, RPS6KB2, RPS6KC1, RYK, SBK2, SCARA5, SELE, SELL, SERPINE1, SH3KBP1, SHC1, SLC29A1, SMAD1, SMAD2, SMAD3, SMAD4, SMAD5, SMAD6, SMAD7, SMAD9, SMURF2, SNRPN, SOCS2, SOCS6, SORBS1, SPP1, SQSTM1, SRC, SRP54, SST, STAB2, STAT1, STAT5A, STAT5B, STK17B, STK24, STK3, STK33, STK35, STK40, SUMO1, SYT1, TAOK1, TAP1, TBK1, TBP, TEF, TEK, TF, TGFA, TGFB1, TGFB2, TGFB3, THBS1, THBS2, THPO, THY1, TIE1, TIMP1, TLK2, TLR2, TLR4, TMPRSS13, TMPRSS2, TMPRSS3, TMPRSS4, TMPRSS5, TNC, TNF, TNFRSF10B, TNFRSF11A, TNFRSF11B, TNFRSF14, TNFRSF19, TNFSF10, TNFSF11, TNFSF13B, TNFSF15, TNIK, TNK1, TNN, TNR, TNS2, TP53, TP53RK, TRADD, TRPM6, TSC2, TSSK4, TTBK2, TYR, UHMK1, ULK4, VAV1, VAV2, VAV3, VCAN, VEGFD, VIP, VRK1, VWF, WEE2, WNK1, WNK2, XIAP, YES1, ZAP70
